Paper: PMC11220191
Gene lists read by software from the paper's tables and supplementary files (Rummagene). Names were converted to human gene symbols, whatever the organism studied; row order is not kept.

Column: Table1.XLSX-Table_S4-Cluster
Genes (7): C2, C3, C4A, C5, C6, C7, C9
